Gene lists read by software from the paper's tables and supplementary files (Rummagene). Names were converted to human gene symbols, whatever the organism studied; row order is not kept.

Genes (15): ADRB2, CCR5, FPR1, GLP1R, GPRC5B, P2RY12, PTGDR, PTGDR2, PTGER1, PTGER2, PTGER3, PTGER4, PTGFR, PTGIR, TBXA2R
Column: 41467_2025_Article_56713.nxml-Table_1-Human

Genes (10): GAPDH, GPRC5B, IL10, IL17A, IL6, MUC2, NOS2, PTGER2, TJP1, TNF
Column: 41467_2025_Article_56713.nxml-Table_2-Gene

Paper: PMC11805951
